Paper: PMC6935090
Gene lists read by software from the paper's tables and supplementary files (Rummagene). Names were converted to human gene symbols, whatever the organism studied; row order is not kept.

Column: 12864_2019_6422_MOESM6_ESM.xlsx-NOX3-MMP2-MMP9-node1
Caption: the pyridinoline cross-links of articular cartilage and initiate its degradation [29, 30]. The SNP BICF2P4**6**  Additional file 6 Results from a STRING database search for the candidate gene NOX3
Genes (10): NCF4 VCAM1 NCF2 MMP2 MMP9 RAC1 CYBA NCF1 MAPK14 NOXA1

Column: 12864_2019_6422_MOESM6_ESM.xlsx-NOX3-MMP2-MMP9-node2
Caption: the pyridinoline cross-links of articular cartilage and initiate its degradation [29, 30]. The SNP BICF2P4**6**  Additional file 6 Results from a STRING database search for the candidate gene NOX3
Genes (10): RAC1 NOX3 CYBA MMP2 MAPK14 NCF1 MMP9 NCF2 VCAM1 NOXA1
